Source: Rummagene, which extracts columns of genes from supplementary tables. Genes are given as human symbols even where the study used another organism, and not in the table's order.

Genes (437): NCF2 BZW2 PSMC4 PTEN FMR1 NPM1 USP39 TBC1D22A STRAP HDAC9 TAGLN2 ASPH PSME2 TNK2 RPL12 GEMIN2 COQ9 MINDY2 PITPNB CEP57 USP4 DTNBP1 ELOVL5 CIAPIN1 HOXA1 POLE JAK3 NECAP2 PSMD4 GPS1 ZCCHC17 GSDMB ATF1 RNF7 MOK ETS1 SP100 RAB11FIP2 BMAL1 ZHX1 ZNF174 DDX19B SLC23A2 COASY SERPINB3 SORD RNF138 ETS2 DTL DUSP12 PNPT1 DPP3 ZNF326 SLC22A7 PPP2R1B FMNL2 APTX UCK2 JAK1 RPL30 RASSF3 PELO TUBGCP3 AGPAT1 OSBPL1A SQSTM1 CYTH4 IDH1 TRPT1 ARIH2 TGFBR2 CHMP3 RBM39 DPYSL5 HAUS7 RPS6KB2 PABPC5 BYSL CDCA3 RWDD4 PPP1R17 RSL1D1 KIAA0930 HK1 TTN DDX43 KDM4D UBE2V1 DYNC1H1 LARP1 SSH3 NFIC CCDC90B TPI1 MAPKAPK2 TGM4 NUDT9 KLHDC4 OSBPL11 PSRC1 POLR3C AMD1 ABL2 CSNK1G3 BCL2L12 PAXX RIOK1 MLX VAPB MAPK14 PIGG NUP133 FTH1 CARD9 TRDN BCKDK LRRFIP1 TTYH2 GMDS AHSA1 DMD PIK3C2A LCK CYFIP2 MVB12A DDX21 PIR ATRIP SPEG VAMP4 MAN2C1 FSAF1 PTGR2 AZI2 METTL9 MTMR2 SNRPA1 RPS6KA6 LARP7 RPL31 CSTB CRK PGM1 UBE2O ZSCAN21 RCSD1 NIM1K MBIP RPL22 SKP1 ASF1B STK26 IL36B CCT8 CDC42BPA GMFB CENPB IGF1R CSF1R ANXA5 SARNP IMPDH2 FLOT2 COQ3 KCNIP2 ARHGEF1 RUVBL2 MCF2L GSN PTMS UBE2S BABAM1 ARMC1 SPDL1 CTNNAL1 SH2B1 DEF6 SCLT1 PTBP2 GABRA6 COG8 STK4 MAP2K3 MPP3 AQP2 PANK1 MCM2 CTBP2 TCF19 MAGEA4 GGA1 ARHGEF16 BCCIP CSE1L CHTOP PPP1R14A PLCD1 DCLK1 ABCF2 PCYT1B ASS1 RPAIN FNTB TSC22D3 GCC1 RFX5 STK33 SPC24 LSM3 MAPK6 KLC2 DHX8 FYN GAD2 MAGEB2 MAP3K2 C1orf105 EMSY SDF4 CCDC97 CBFA2T2 ZBTB8A CDC42EP4 CINP SPHK2 NACA2 LSM12 SF3B3 MAPK13 H2BC21 ELAC2 BNIP3L ATIC MAGEA10 EME1 CHAF1B BCL2L14 CSNK2A1 CDC123 DYNC1LI2 AKR1B10 ATG16L1 TNS1 PDE9A SCML1 TPD52L2 SMARCA5 CBS MSL3 DNAJC8 IL10RB ATG4A ZC3H3 CKAP2 PGM2 BID PSIP1 PTPN18 RUSC1 TRUB1 SF3B2 EIF1 HSF1 CTDSPL SRSF6 AGO4 VPS37A SEPTIN7 TAB1 TEX264 WWP2 THOP1 SELPLG ZBED1 RTF2 H2BC26 TPM3 RBM33 LARP4 GAGE1 UCK1 RSU1 MED1 MAP4K4 GIMAP5 ESRRB NOL7 DPM1 SERPINA3 SELENOP UBQLN1 RCAN1 HMGB2 EIF4H ARMC6 MRPS27 NOP16 EIF3G ZRANB2 NADK RING1 CENPQ CYBC1 KLF3 TYMS FAM133B OGN COG3 GGA3 YES1 CHRAC1 FRMD8 SNRNP27 ASPHD1 HNRNPK DNTT PLSCR1 FAM13A GPI TYK2 DDX54 S100A7A PDCD4 COPZ1 YKT6 RAB9A TRPV2 ARL6IP4 PRKAR2B TTC1 EXOC5 SAP18 TALDO1 SGK2 FAM219A PLEKHA3 GAD1 CYGB WARS1 ZFC3H1 GTF2F1 CIMAP1D UBA3 BACC1 TCEAL5 LAIR1 FGF2 KANSL2 RCHY1 PITPNA LUC7L2 RUNX1T1 PHYHD1 SNX1 RAB3IP ALDOB VPS26A SUB1 SIN3A MAP3K14 ANPEP TAF9B SEPTIN4 SUMO2 DGCR8 UBA2 ITM2C USO1 DPYSL3 KLC3 DDX39A HMGB1 BRAT1 LCP1 MFF MTMR14 APRT SENP2 TSGA10 KDM2A HPRT1 RBM4B GSK3B NRBP1 ZAP70 MKNK2 MRPS18B RSRC2 SAMHD1 SKIL LRBA IFNGR2 MCM6 CYB5R4 TAF8 WWC2 HCK MARK1 BCL11A EIF2B1 DPYSL4 TXNL4A FKBP1A ECE1 USP15 CASP3 CRKL FAM177A1 UNC119 ROCK1 NCF1 POU5F1 RRM1 LARP1B WTAP RAB3IL1 APOL2 CDK6 MIOS SPAG6 VSNL1 PFKL MYLK CBARP C5orf15 PSMD10 POLR2I MED4 CMSS1 TBCB NUDCD1 AGO1 ASCC2 LIG3 EPM2AIP1 MAX ARK2N
Column: Data_Sheet_2.XLSX-Phosphorylation-ENSG
Caption: Click here for additional data file

Genes (315): GAD2 MOK IDI2 TAGLN2 UBE2N PARVG TYK2 ARHGEF1 MAP3K2 BTRC CTDSPL PSMA8 RGS8 FTH1 RPL30 FRMD8 CSNK2A1 SH3TC1 ARPC5 STX11 LSM12 TPM3 KCNIP2 BABAM1 CRABP2 PPP2R1B ACBD7 AKR1B10 UCK1 SPRR1B SUMO2 GCA CDC42BPA GGA1 SERPINB3 DPYSL3 HBG2 RBP5 CA7 WWP2 DDX19B CSTB MAPK14 PSIP1 CNDP2 DAPP1 NAT2 SH3BGR MINDY2 CPNE2 ASZ1 GSTA1 DCTD PPP3R2 BLK ABCF2 BNIP3L CHAF1B DYNC1LI2 NUP62CL USP4 CABP4 SNX5 CCT6B EIF4H GNG4 GPI CAMKMT TSC22D3 SPEG PITPNB UBQLN1 HBG1 ASPH RAB33A JAK1 MTMR14 DPYSL4 NCF2 MTMR8 HPRT1 PFKL WARS1 RANGRF MCF2L NMRK1 SNX1 NFKBIE EPM2AIP1 LCP1 APIP RUSC1 PVALB SSH3 ANXA5 TGM4 PRMT1 FYN MAGEA4 DDIT4 UBE2V1 NANP VSNL1 MTMR2 CDC14B DDX39A SGK2 NEK10 PAFAH1B1 ROCK1 CRKL SKP1 GABPB2 RAB37 PPP2R5C FAM13A HAAO SPHK2 MKNK2 TTC1 HAGHL CCT8 CBS HCK RAB11FIP2 CARD9 RAP1GDS1 DCLK1 CASP3 FMNL2 USP15 ROPN1B ARF4 THOP1 PGM2 CDK6 LRBA DMD APRT BCL2L14 UBE2S LCK RCAN1 IFT88 MYLK RAP1A SCGN RBP1 CYTH4 CMBL DNAJB14 PDZK1 CTBP2 GGA2 TNK2 RAB24 FHIT TIMM8A PLCD1 STX3 CYGB SH3RF2 DUSP15 CRK KLC2 NAA11 GAD1 MAP4K4 TPH1 STK4 RAB9A FMR1 UCK2 CDKN3 PTEN CHKA NCALD PSMC4 RCHY1 CLIC3 VAMP1 SRP19 FLOT2 CLIP3 PSPH ARIH2 PSMD4 NHERF4 ARF6 RAB3IP SORD NCF1 ARHGEF16 ALDOB MAPK13 RALA RAP2B YKT6 TMSB4Y SELENBP1 PDE6D RAB3C CRYZL1 FANK1 DDC GSTM1 TUBGCP3 RGS20 CSE1L TBCB TYMS KLC3 EXOC5 RPL12 DUSP29 PSMD10 FKBP1A PTGR2 SH2B1 ALOX12 S100A9 WWC2 CDC42EP4 BID VAMP4 PIK3R3 MYL5 PITPNA YES1 MAPKAPK2 CCT7 S100A7A GMFB VPS26A DEF6 RABL2B RPL22 NFKBID PGM1 RPS6KB2 FANCL CSNK1G3 HINT1 PCYT1B PSAT1 ZAP70 ADI1 ODC1 NUDCD1 RBP7 GIMAP6 IL1RN MAGEA10 PABPC5 PSME2 ASPHD1 BYSL POMZP3 GSTO1 VAPB DYNLRB1 FGF12 SAMD13 ALDH3A1 TSPYL6 STK26 COPZ1 WDFY1 GSTM4 PIK3C2A MAGEA3 ATIC RPS6KA6 PDE9A MAP2K3 ARMC6 UBE2O MPP3 SFN UBL3 WDR45B OSBPL11 APTX PLEKHA3 CDC123 CAPNS1 UBE2L6 TNS1 HINT3 S100A7 PRKAR2B MORN2 PMP2 STK33 ACTRT1 PRTFDC1 MROH8 COASY TALDO1 OSBPL1A DYNC2LI1 GYG2 ISG15 BCAT1 DPYSL5 RRM1 PANK1 GID8 DNAJC8 MAPK6 ABL2 PTPN18 MARK1 TAGAP MYL2
Column: Data_Sheet_2.XLSX-Cytosol-GeneName
Caption: Click here for additional data file

Genes (322): SKP1 COPZ1 RBP7 YES1 CRYZL1 SH3TC1 RALA ADI1 LCP1 PTEN TYK2 CRABP2 TSPY2 TALDO1 ARHGEF16 CRKL MCF2L SEPTIN7 ROCK1 PITPNB RAB33A S100A9 IFT88 PSME2 TGM4 SERPINB3 AKR1B10 ACBD7 MIOS KLC2 APIP LCK GCA CAMKMT FAM13A PGM2 WDFY1 PTPN18 PANK1 FMNL2 MORN2 UBE2V1 NANP GYG2 VSNL1 PARVG UBE2S SAMD13 CDC42BPA NFKBIE RPL12 GPI SCGN PDE9A DYNC2LI1 DAPP1 PIK3R3 ARIH2 UCK1 HBG1 DUSP15 HAAO DYNLRB1 PLEKHA3 PVALB FHIT SEPTIN4 DDIT4 ABL2 WARS1 CDKN3 TAGAP CYGB RBP1 PPP2R5C PPP3R2 EIF4H LSM12 ALDOB TNS1 CYTH4 RRM1 MYLK UBE2N MTMR14 RPL30 PSPH HINT1 MKNK2 GSTA1 RPS6KB2 PSMD10 MYL5 GAD2 RCAN1 SGK2 MYL2 BLK VAPB RUSC1 GSTO1 PFKL CMBL PMP2 NFKBID DYNC1LI2 APTX ALOX12 CLIP3 TAGLN2 KCNIP2 TIMM8A PSMC4 DUSP29 CPNE2 NCF1 VPS26A RPS6KA6 PCYT1B CRK SUMO2 MAPK13 S100A7A NHERF4 RGS8 PITPNA RAP1A ASZ1 MAP2K3 ARF4 GMFB MTMR8 FLOT2 CSE1L WWC2 TYMS DDC SPEG POMZP3 TUBGCP3 CASP3 ISG15 NAA11 TMSB4Y ASPHD1 PSAT1 SFN STK4 ASPH TNK2 UBQLN1 CDC42EP4 BCAT1 SNX32 SPRR1B VAMP1 BID DDX39A TSC22D3 CSTB ARHGEF1 RAP1GDS1 NEK10 UBL3 LRBA GID8 CTDSPL RAB3IP RAB24 PIK3C2A DNAJC8 GSTM1 DCLK1 EPM2AIP1 DPYSL5 CLIC3 CA7 HAGHL SSH3 SH3BGR OSBPL1A IL1RN GAD1 KLC3 ANXA5 IDI2 NUDCD1 NMRK1 BTRC NUP62CL PGM1 ATIC CDC123 TPH1 TPM3 YKT6 TBCB HBG2 NCALD OSBPL11 TSPYL6 MINDY2 MAGEA3 BNIP3L ROPN1B CDC14B MAPK6 PLCD1 GSTM4 DEF6 USP4 CTBP2 ARPC5 MAPK14 ODC1 ALDH3A1 CAPNS1 CCT8 SRP19 SELENBP1 MAP3K2 PRMT1 PSMD4 COASY CABP4 TTC1 WWP2 S100A7 STX11 GIMAP6 RAB3C UBE2O RPL22 ARF6 PAFAH1B1 FRMD8 UBE2L6 NAT2 MOK UCK2 PSIP1 SH3RF2 PDE6D NIM1K FKBP1A DPYSL4 DMD STX3 MAGEA10 BABAM1 GGA2 DCTD RAP2B MARK1 HPRT1 DNAJB14 WDR45B GGA1 CCT6B RAB9A NCF2 JAK1 RCHY1 PPP2R1B DDX19B PTGR2 MAGEA4 ARMC6 MTMR2 PDZK1 SPHK2 RABL2B SNX5 STK33 RAB11FIP2 ABCF2 FYN CARD9 FANCL MPP3 CHKA HCK MAP4K4 BCL2L14 GABPB1 HINT3 STK26 SNX1 MROH8 FANK1 THOP1 GNG4 CSNK1G3 FTH1 PABPC5 BYSL CCT7 ZAP70 ACTRT1 CHAF1B RGS20 RANGRF SORD MAPKAPK2 CBS RAB37 FMR1 CDK6 CSNK2A1 USP15 DPYSL3 PSMA8 PRKAR2B APRT RBP5 EXOC5 CNDP2 SH2B1 FGF12 PRTFDC1 CHMP3 VAMP4
Column: Data_Sheet_2.XLSX-Cytosol-ENSG
Caption: Click here for additional data file

Genes (43): GAD2 RPA4 PPP1R17 SPMIP9 PDZD9 CSN3 IL17C IL38 PDILT PPP3R2 DNTT DMRTB1 TMCO5A S100A7A GAGE1 SPANXN4 SLC22A7 IL37 MLN ACTRT1 MAGEB1 VCX3A C16orf78 IL36A IL22 H2BC26 CYP2A7 TEX29 OMG LGALS14 IDI2 MAGEA10 TSPYL6 MAGEA3 LCN1 ASZ1 TGIF2LX TBC1D21 MS4A6E MAGEB2 CIMAP1D CCDC190 NAA11
Column: Data_Sheet_2.XLSX-Tissue_restricted_proteins-GeneName
Caption: Click here for additional data file

Genes (48): TBC1D21 CBLIF GAD2 OMG LGALS14 CYP2A7 DNTT PPP1R17 TEX29 VCX3A SLC22A7 MGAT4D MAGEB2 PDILT TSPY2 IDI2 CSN3 GAGE1 MAGEB1 MLN RPA4 PDZD9 RHOXF2 ACTRT1 MS4A6E MAGEA3 CCDC190 NAA11 C16orf78 IL38 CIMAP1D SPMIP9 DMRTB1 IL36A TGIF2LX PPP3R2 IL37 H2BC26 TMCO5A S100A7A MAGEA10 IL17C LCN1 TSPYL6 ASZ1 SPANXC IL22 SPANXN4
Column: Data_Sheet_2.XLSX-Tissue_restricted_proteins-ENSG
Caption: Click here for additional data file

Genes (804): LARP1 SENP8 RAB3C ARK2N DUSP15 QPRT MTMR14 NECAP2 EYA2 SPAG16 CNDP2 BMERB1 DCTD PGM2 BCL11A GPC3 SNX5 ZNF471 DDX54 DAPP1 STK33 SPI1 EEF2KMT ETHE1 MINDY2 EFNA3 NPHP1 ZNF581 KLK1 SKP1 KDM8 FLOT2 CAPSL ODC1 TNFSF11 NDUFB1 HIKESHI FGF12 MVB12A FAM131B SF3B3 GPS1 PIK3C2A AMBP SMIM7 TTN COMMD3 RFC5 CDC14B THG1L MPP3 PHF21B POLR2J2 SLC66A3 SYNPR HSD3B2 NPM1 NADK CLIP3 HAGHL SH3RF2 RUFY4 S100A7 TCEAL5 MAP4K4 IDH1 RPL30 RAB11FIP2 CMKLR2 SQSTM1 CYBC1 BCL2L14 VSNL1 PTPRO TUBGCP3 DYNC1H1 EIF1 ATF1 CBS SNRPA1 LSM12 TYMS TRPV2 ZNF483 KLF3 TAGLN2 AFG1L COPZ1 CHTOP CDKN3 CKAP2 FRMD8 DCUN1D2 GSDMB RSU1 IL13RA1 SPATA7 BMP8A CCT6B RABL2B SPG21 PRMT1 DGCR6 PITPNA TPD52L2 BMF OGN DDX21 COG8 EMSY GYG2 MAX SLC39A4 ATG13 GSTM4 PSMD10 SELPLG MSL3 LCK IL32 EIF4H GPATCH3 DYNC2LI1 ETS1 MRPL28 CISD2 GGA2 B3GAT3 FANCL NCF1 ZSCAN2 NKIRAS2 OR1A2 TPI1 UTP23 RHBDL2 TRIM15 FANK1 NUDT9 HSD3B1 ARL10 PSRC1 MRAP CYTH4 PSAT1 RAD54B BPIFB1 VAMP1 SCML1 DBNDD2 TPH1 CYP2B6 FSAF1 MAPK14 KLC3 UBE2V1 MYLK CROT GNG4 RFX5 HPRT1 HCK ANXA5 NOP16 BOD1 VASH1 ALKBH1 ZNF79 LDLRAD3 AZI2 SUMO2 ADI1 ELF5 TMEM208 CLIC3 RGS20 BCL2L12 MAP3K14 GMDS DMD CAPNS1 MED28 CA7 DUSP12 C5orf15 ATG16L1 ABCF2 LRBA DNAJB14 UBE2O CENATAC CTDSPL ERGIC1 ZNF410 MED1 ARF4 STRAP IFT88 NUP133 USP15 RAB24 TEX264 RCHY1 ABHD5 USP39 RORB RPL22 CCDC89 RUNX1T1 ELOVL5 CASP3 DUSP29 AGPAT1 DOK6 DDX19B SAP18 UCK2 DAO PLCD1 SAMHD1 DNAJC8 TAB1 TCF19 TAGAP PDCD4 HBG2 KDM2A ASPHD1 LRRC3B NSDHL GLYAT SFN HINT1 CAMKMT MCM2 DPM1 PELO SENP2 NCF2 COMMD10 SELENOK FASTKD2 KCNIP2 ANKMY2 ABHD11 UBE2N DHX8 NAT2 GBE1 PIGG AKR1B10 HMGCS2 EVI5L JHY SPEF1 TRDMT1 TXN2 THEMIS2 ZNF839 FNTB TGFBR2 EIF2B1 CHAF1B PTBP2 CCDC28A ZHX1 CBFA2T2 NDUFAF7 GTF2F1 CBARP MUSK KLC2 JAK3 SH3TC1 SORD ZNF365 SPAG6 KANSL2 GABPB2 DCAF11 MRPL52 THOP1 NUDT12 PSIP1 RTF2 MCF2L CCL26 GP9 SGK2 PPP2R5C PCOLCE HIGD2A DPYSL5 RAP1GDS1 GSN MAGEA4 PITPNB ISG20 CCT8 COQ9 FAH PHF11 TNK2 PSME1 BTRC APOL2 NECAB1 FAM219A CRYGD UBQLN1 MEOX1 COASY SPDL1 ZNF174 GIMAP5 SNURF UBE2S PSPH ZBED1 NFIC CDK6 RCAN1 CSF1R CLEC12A CNPY3 LRRFIP1 SIX1 LDLRAD4 FAM177A1 SRSF6 MAPKAPK2 BABAM1 RASSF5 NUDCD1 RPAIN PIR THAP1 RABEP2 SH2B1 SPAG8 JAK1 RSL1D1 CSE1L SULT1A3 COG3 BZW2 CXCR6 LARP4 CRABP2 NNT REEP5 PSMD4 WWP2 SH3BGR NOL7 DCLK1 BACC1 RBM8A RAB9A MBIP SPRR1B DDX43 CMSS1 ASS1 H2BC21 SUB1 ASCC2 PKIB MKNK2 PSMC4 GSTO1 CACUL1 PPP2R1B FAF2 SERPINB3 CRK PARP16 PDZK1 ALOX12 CELF2 FAM151A MYL5 RAP1A APRT CEP57 PRKAR2B NFU1 RAB3IP GCC1 GPN2 MS4A8 UBA3 OCEL1 RSRC2 ATP6V1G1 ACBD7 PAFAH1B1 GABRA6 IMPDH2 CPLX3 CARD9 CLP1 SCGN SMARCA5 CTBP2 PARVG H2AZ2 RBM39 PDE9A LARP7 MLX RIOK1 GSTA1 AQP2 TRPT1 DYNC1LI2 CCDC97 MARK1 ETS2 LARP1B FUT9 AVPI1 GAD1 IL36B ARHGEF16 LHFPL4 SPEG HAAO CPNE2 CLEC2D APOBEC3A S100A9 EPM2AIP1 RAB3IL1 HBG1 FMNL2 VWC2 MAPK6 SNRNP27 BNIP3L NNAT VWF RANGRF PURG UNC119 CT45A3 BCCIP MSTN NFKBIE MORN2 PGM1 MAP3K2 SLC24A4 PCP4 PLEKHJ1 IFNA13 CIAPIN1 RBM4B RPL31 PANK1 PHYHD1 ASPH RFESD SPC24 IL5 CCDC106 ARPC5 DLX1 RPS6KA6 DPYSL4 MYL2 ISG15 POLE STX11 LSM6 SELENBP1 CHKA CSNK1G3 ARL6IP4 CXXC4 RBP7 SERPINA3 IGK LAIR1 UBE2D3 ERBB4 RASSF3 CMBL USO1 CCDC90B STARD4 VAMP4 CD40LG SKIL TIMM8A PMP2 ECE1 ENPP7 ELAC2 WDFY1 FMR1 PTPN18 SPHK2 TNS1 GMPR2 EDA2R TTYH2 IFT52 ZNF333 ARIH2 RING1 LSM3 SF3B2 NACA2 POU5F1 SPTLC3 PPP1R14A PIGL ROPN1B TXNL4A RBP5 AQP8 TGM4 RBP1 SDF4 RALA SP100 PVALB PSMA8 PHYH PGBD4 GGA1 TMSB4Y COQ3 TRUB1 DDC STX3 CENPQ NMRK1 RGS8 MAP2K3 PIK3R3 RPS6KB2 ITM2C GMFB APIP ARF6 ZRANB2 FBXO36 CENPB GID8 VAPB ASF1B ACBD6 MTMR8 SNX1 ZAP70 KDM4D MAPK13 MOK ING2 BPIFA2 PLD3 ZNF326 DGCR8 MTMR2 EPDR1 BMAL1 FSTL4 ZNF8 RAB37 CSNK2A1 TTC1 ABL2 BCKDK NFKBID MRPS27 AHSA1 MAGOH TIMM10B EFEMP1 IFNW1 CDC42BPA CRYZL1 PHF20L1 CENPM VPS26A NRBP1 AGO4 CCT7 PTEN ATXN3 RPL12 PCYT1B NEK10 POLR2I PNPT1 SPIC SAMD13 IL10RB HINT3 ETNPPL SARNP CYB5R4 IGF1R ROCK1 WDR45B NAP1L2 TBX20 DYNLRB1 DDIT4 EXOSC3 PLAT FAM13A NFYB TYK2 PDE6D RNF7 IFNGR2 CSTB CABP4 CYGB GAST AMDHD2 PNMA8A LTK PABPC5 PFKL UCK1 ATIC GABPA DDX39A RNF138 NHERF4 RAB33A EIF3G SCLT1 KIAA0930 CINP LMAN1 PAXX WTAP RWDD4 POLR3F PRTFDC1 CUTC MOB4 MED4 LIG3 BCAT1 HOXA1 FTH1 FBXO7 NCOA4 MVK AMD1 CDCA3 C1orf105 ARHGEF1 NCALD POMZP3 DTNBP1 RCSD1 CRKL PMAIP1 NANP TNFSF15 HDHD3 SLAMF1 ATG4A WWC2 BLK GGA3 FOXP3 ABCA6 DPYSL3 TPM3 MECR TALDO1 MAN2C1 DEF6 RABEPK SRP19 STK4 GSK3B ARMC1 BTN2A1 GSTM1 SSPN MRPS18B GCA HMGB2 NBPF1 TBCB PSME2 LUC7L2 BYSL OSBPL1A HSF1 TRDN ALDOB SSH3 SCGB3A2 RRM1 PLEKHA3 SIN3A YKT6 TBC1D22A PTGR2 FGF18 RAP2B METTL9 WARS1 FYN SLC23A2 UBE2L6 STARD7 LCP1 CDC42EP4 PLSCR1 HMGB1 EXOC5 AGO1 SERF2 MIS12 RTL8A SOD2 PTMS APTX HLA-DQA1 ALDH3A1 OSBPL11 VEGFA CYFIP2 HNRNPK KLHDC4 TMEM43 VPS37A CCL3L3 GIMAP6 ATP1B1 FHIT MFF HK1 MRPL43 RUSC1 ANPEP MCM6 POLR3C DPP3 IL17A FKBP1A CTNNAL1 UBL3 KLK2 TNFSF18 BID ZFC3H1 IFNAR2 HGF TSGA10 DGCR6L PSG1 LETM2 NUP62CL SELENOP TCP11L2 CCDC40 TAF8 MESD HDAC9 HAUS7 ARMC6 PRADC1 IL33R YES1 SIX5 ZSCAN21 ZCCHC17 DTL IL1RN CRBN ZC3H3 GPI USP4 BRAT1 C4BPB MROH8 BTBD10 MANF TSC22D3 EME1 CDC123 TAF9B AMN1 PRSS23 TCF21 WNT7B CFAP299 ZNF765 RUVBL2 STK26 CHRAC1 IFITM3
Column: Data_Sheet_2.XLSX-Non-tissue_restricted_proteins-GeneName
Caption: Click here for additional data file

Genes (820): TNFSF18 CENPM TCF21 AFG1L DCLK1 MUSK PTEN RGS8 ASF1B GPATCH3 PIK3C2A SUB1 MCM6 SELPLG BMERB1 ITM2C FSAF1 VEGFA NECAB1 VSNL1 RBP7 GSK3B THRB MIS12 CRKL NUP133 EME1 CSNK2A1 CDC42EP4 SERF2 CYGB UBQLN1 GCA TSC22D3 CCDC97 CUTC PITPNB ZBTB8A DTL ABHD11 TNS1 RTL8A CMBL PCP4 ZSCAN2 LMAN1 SLC23A2 HSD3B2 GCC1 GID8 DMRTC1B RAB24 RGS20 SLC24A4 AGO4 LARP1B HK1 WWP2 MECR CD40LG CRABP2 S100A7 SAP18 KCNIP2 CHKA TMSB4Y SULT1A3 FAH TYK2 CPLX3 S100A9 GPI CBARP ABCF2 SIX1 NCALD H2BC21 PSG1 TAGAP FMR1 EXOC5 DYNC1LI2 TBCB RUFY4 SCLT1 ZNF839 NOP16 RPL30 MESD SNX32 DDC HAGHL FAM13A LTK ASPHD1 PELO DDX21 CCDC28A ARHGEF1 PTPRO PRADC1 PSIP1 SKP1 MKNK2 AQP8 NFU1 ZHX1 RAB3IP PGBD4 FKBP1A KLHDC4 PDZK1 EPDR1 PRMT1 KLC2 IL1RN UBE2S ANXA5 DGCR6 CMKLR2 RHBDL2 COMMD3 TXN2 DCUN1D2 ZNF79 ACBD7 RPL31 ING2 LDLRAD4 DUSP29 PLEKHJ1 RIOK1 SAMHD1 WARS1 ATG16L1 DDX39A RPS6KA6 AAGAB CCT6B SMIM7 CDCA3 ANPEP CLIP3 ERGIC1 BNIP3L ISG15 VAPB RBP1 AGPAT1 DHX8 AVPI1 FAF2 LAIR1 COMMD10 SAMD13 AMD1 MVK SPRR1B QPRT NUDT9 MRPS18B WWC2 PSMC4 RORB CLEC2D RUVBL2 PRKAR2B CENPQ WNT7B ABL2 CHRAC1 POLR3C ABHD5 C4BPB AMN1 LHFPL4 ARF6 BABAM1 FSTL4 SNRPA1 BCCIP OR1A2 ATG13 GMPR2 COG3 RPL12 TPI1 LSMEM1 SIX5 PGM1 GSTO1 GMFB IDH1 NADK TRDMT1 PARVG ETHE1 PTPN18 ACVRL1 CENPB KDM8 THAP1 FAM177A1 ZRANB2 TCF19 MYL2 CYFIP2 ARIH2 DNAJC8 PITPNA SARNP DNAJB14 DUSP15 CTNNAL1 SPIC CBFA2T2 DDX43 TNK2 TCEAL5 SPC24 MPP3 SELENOK ATIC GLYAT BLK LRRC3B ABCA6 MCF2L PVALB NOL7 MORN2 BID COASY SORD ARHGEF16 MAPK14 NEK10 FAM151A RRM1 RABL2B GABPB1 RFX5 HINT1 NCF2 MTMR8 RUSC1 KIAA0930 EFEMP1 PTMS OSBPL11 HIKESHI USP4 CKAP2 TPD52L2 PMAIP1 DAO PPP2R1B CNPY3 METTL9 MYLK ALDH3A1 HNRNPK ASS1 CSNK1G3 APRT SPG21 SSPN NAT2 TNFSF15 GABRA6 SERPINB3 ADI1 GBE1 DCAF11 ATP1B1 USP15 CHMP3 DPYSL5 EMSY TALDO1 UBE2L6 MANF CPNE2 PCYT1B SIN3A NACA2 ZNF333 HMGCS2 CSE1L TRIM15 IL32 RING1 MAGOH PABPC5 PLEKHA3 JAK1 IL10RB PSMD10 RPAIN TRPV2 TXNL4A DBNDD2 MCM2 HAAO PSRC1 CDC42BPA CLP1 ETNPPL SEPTIN7 GP9 SNX1 ATP6V1G1 CDC123 EFNA3 CSTB SPI1 IFNW1 EPM2AIP1 ARMC1 AQP2 SRSF6 KLC3 CACUL1 RAP1A ZNF365 SH3RF2 LARP4 PIGG EVI5L TPH1 LRRFIP1 MRPL43 BMP8A PURG RBM33 SPAG8 SPATA7 RPL22 CCDC89 ZSCAN21 KDM2A MFF PLAT GYG2 MOK NECAP2 SFN CMSS1 KLK1 RAB37 SENP2 RUNX1T1 UTP23 SMARCA5 UBA3 TSGA10 DPYSL3 NLGN1 CHTOP UBE2N VASH1 SENP8 DPM1 OGN CYBC1 AMDHD2 GPC3 COPZ1 ARPC5 IFNA13 SF3B2 RFC5 CRK TUBGCP3 BACC1 COQ3 UBE2O NSDHL LSM6 SH3TC1 AMBP RAB11FIP2 RABEPK TCP11L2 CENATAC HBG1 ARL6IP4 DTNBP1 LCP1 YES1 MS4A8 SPEF1 APTX BCKDK AHSA1 FMNL2 EIF4H ZCCHC17 ETS1 IFT52 LCK RSU1 POLR3F GEMIN2 RAB9A BZW2 PDCD4 IL33R MBIP ARF4 IL13RA1 SNRNP27 MARK1 NIM1K RSL1D1 CEP57 TAF8 CHAF1B POLR2J2 B3GAT3 MAGEA4 CARD9 RANGRF MIOS AGO1 PMP2 PPP1R14A SF3B3 RNF138 CELF2 PPP2R5C SNX5 GPN2 NFKBIE GSTM1 DPP3 NDUFAF7 SLC39A4 DGCR8 FGF18 TTN UBE2D3 TPM3 PNPT1 VPS37A PIGL DLX1 SUMO2 THEMIS2 RFESD PAXX PLSCR1 PDE9A PSPH PIR CYTH4 RBM4B CISD2 TRDN CAMKMT ASPH RASSF3 MED28 FAM219A MTMR2 BCAT1 CROT ATRIP MAPKAPK2 STARD7 RSRC2 BMAL1 NRBP1 MRPS27 GIMAP6 PSMD4 TTYH2 DGCR6L TGM4 ENDOV IFNAR2 MRPL28 LUC7L2 STARD4 SKIL SPAG16 NCF1 C1orf105 EDA2R OCEL1 ZNF410 PSME1 HGF APOBEC3A CASP3 CLIC3 LDLRAD3 CSF1R SDF4 HINT3 TAGLN2 MOB4 DEF6 EIF2B1 CXCR6 CA7 PLD3 GAST UBA2 RAB3IL1 ELOVL5 HDAC9 IL5 CCDC90B GPS1 HSF1 ALOX12 ARK2N IFITM3 PHYHD1 MSL3 PHYH TMEM43 BPIFA2 FAM131B MAX ECE1 PTGR2 CLEC12A NPM1 SELENBP1 GIMAP5 RBM39 UCK1 NUDT12 VAMP1 KDM4D SYNPR SLAMF1 RPS6KB2 H2AZ2 BTRC PHF21B CCT8 SP100 HSD3B1 PGM2 LIG3 PDE6D CRYGD MTMR14 NFIC NFYB KLK2 LSM3 NUDCD1 EIF3G ZNF471 WDR45B FOXP3 STK33 RCHY1 PSME2 MEOX1 SPDL1 FRMD8 IL36B SERF1A MINDY2 GSTA1 TAB1 CAPSL CCDC40 SERPINA3 ODC1 FASTKD2 SCGB3A2 UBE2V1 MROH8 CCDC106 MVB12A TAF9B POLR2I REEP5 SELENOP AKR1B10 PARP16 DYNLRB1 C5orf15 SLC66A3 RAB3C LARP7 CDK6 CRBN FTH1 ATXN3 MED1 GGA3 TBC1D22A ANKMY2 CAPNS1 ARL10 JAK3 BTBD10 HLA-DQA1 PSAT1 UBL3 SPTLC3 CTDSPL THG1L GSTM4 BCL2L12 PCOLCE FBXO7 CXXC4 DYNC2LI1 SNURF MSTN CTBP2 NKIRAS2 MLX GAD1 COG8 LRBA ZNF765 TRPT1 UCK2 NHERF4 HOXA1 ALKBH1 HAUS7 FSBP DUSP12 GABPA ARMC6 FYN DMD NBPF1 RTF2 ZC3H3 GTF2F1 IMPDH2 CNDP2 ESRRB CATIP CFAP299 RCAN1 GGA1 RNF7 SCML1 EYA2 LETM2 MRPL52 TRUB1 SPAG6 APOL2 NAP1L2 DAPP1 MAN2C1 FGF2 APIP ROPN1B CYP2B6 TGFBR2 VWF MAPK13 SGK2 HMGB2 BOD1 ZNF326 GSN POMZP3 PHF20L1 ZNF483 KANSL2 HCK PAFAH1B1 SPEG BCL11A OSBPL1A ELF5 HMGB1 RBP5 SCGN NNAT RAB33A PHF11 POU5F1 EEF2KMT EXOSC3 STK26 TIMM8A CDC14B SPHK2 IGF1R MYL5 ALDOB RWDD4 USP39 POLE ELAC2 BRAT1 STK4 FNTB IFT88 TMEM208 CENPX GNG4 CBS TEX264 KLF3 AZI2 HPRT1 ZAP70 ZFC3H1 FBXO36 PFKL PRSS23 PSMA8 CINP MAP4K4 DDIT4 RALA VPS26A FLOT2 BYSL ETS2 BMF HDHD3 SEPTIN4 PRTFDC1 THOP1 BTN2A1 MRAP RAP2B VAMP4 GMDS CCT7 GGA2 MAP3K2 PLCD1 DPYSL4 LSM12 STX11 NPHP1 SQSTM1 IL17A SH2B1 MED4 USO1 FAM133B ZBED1 WTAP PKIB CDKN3 NUP62CL HIGD2A DYNC1H1 CYB5R4 ISG20 SRP19 CCL26 COQ9 FUT9 PANK1 TNFSF11 DDX54 FANCL MAP2K3 CIAPIN1 VMA21 FGF12 RABEP2 PNMA8A ERBB4 PTBP2 SH3BGR NFKBID UNC119 ENPP7 LARP1 FHIT DCTD SSH3 NMRK1 TBX20 JHY NNT RCSD1 YKT6 GSDMB MAPK6 WDFY1 NDUFB1 ZNF174 STRAP TTC1 PIERCE2 PIK3R3 BPIFB1 ATG4A TYMS FANK1 EIF1 CABP4 CRYZL1 DOK6 ZNF581 MAP3K14 BCL2L14 STX3 ASCC2 RAP1GDS1 DDX19B ROCK1 IFNGR2 HBG2 ATF1 CENPS NANP
Column: Data_Sheet_2.XLSX-Non-tissue_restricted_proteins-ENSG
Caption: Click here for additional data file

Paper: PMC5561390 (part 2 of 2)
